Paper: PMC3590842
Source: Rummagene, which extracts columns of genes from supplementary tables. Genes are given as human symbols even where the study used another organism, and not in the table's order.

Column: v1.xml-Table_1-Gene_Symbol
Genes (11): NEDD9, KRAS, FRK, NR2C2, MAPRE1, CCNF, TIAM2, CHEK2, RBBP4, GKN1, NFU1

Column: v1.xml-Table_2-Gene_Symbol
Genes (8): PARD6A, GSPT2, MTA2, CLASP2, STAT5A, CDKN2A, CCNB1, AHR
